Paper: PMC12619394
Gene lists read by software from the paper's tables and supplementary files (Rummagene). Names were converted to human gene symbols, whatever the organism studied; row order is not kept.

Column: 13048_2025_1855_MOESM3_ESM.xlsx-ferr-x
Genes (748): AADAC, ABCC1, ABCC5, ABHD12, ACACA, ACADSB, ACO1, ACOT1, ACSF2, ACSL1, ACSL3, ACSL4, ACVR1B, ADAM23, ADAMTS13, ADIPOQ, ADIPOR1, ADORA1, ADORA2B, AEBP1, AEBP2, AGPAT3, AGPS, AHCY, AIFM2, AKR1C1, AKR1C2, AKR1C3, AKT1, AKT1S1, ALB, ALDH3A2, ALG3, ALKBH5, ALOX12, ALOX12B, ALOX15, ALOX15B, ALOX5, ALOXE3, AMN, ANGPTL4, ANGPTL7, ANO1, ANO6, AOC1, APELA, APOC1, APOE, APP, AQP11, AQP3, AQP4, AQP5, AQP8, AR, ARF6, ARG2, ARMC5, ARPC1A, ARRDC3, ASAH2, ASAP2, ASNS, ATF2, ATF3, ATF4, ATF6, ATG13, ATG16L1, ATG3, ATG4D, ATG5, ATG7, ATM, ATP5MC3, ATP6V1G2, AURKA, AXL, BACH1, BAP1, BAX, BCAT1, BCAT2, BECN1, BEX1, BID, BMAL1, BMP4, BNC1, BNIP3, BRCA1, BRD2, BRD3, BRD4, BRD7, BRDT, BRPF1, BSG, C19orf12, C8orf76, CA9, CAMKK2, CAPG, CAPRIN2, CARM1, CARS1, CASP3, CAV1, CAVIN1, CBR1, CBS, CCDC6, CCT3, CD38, CD44, CD74, CD82, CDC25A, CDC27, CDCA3, CDH1, CDKN1A, CDKN2A, CDO1, CEBPG, CEMIP, CERK, CFL1, CGAS, CHAC1, CHMP1A, CHMP5, CHMP6, CHP1, CIRBP, CISD1, CISD2, CISD3, CLOCK, CLTRN, CNR1, COMMD10, COPZ1, COQ10A, COQ10B, COX4I2, COX7A1, CP, CPEB1, CPLX2, CREB1, CREB3, CREB5, CRYAB, CS, CST1, CTNNB1, CTSB, CUL9, CX3CL1, CXCL2, CYB5R1, CYBB, CYGB, CYP4F8, DAZAP1, DCAF7, DDIT3, DDIT4, DDR2, DECR1, DELE1, DHODH, DKK1, DLD, DNAJB6, DPEP1, DPP4, DRD4, DRD5, DUOX1, DUOX2, DUSP1, ECH1, EGFR, EGLN2, EGR1, EHMT2, EIF2AK2, EIF2AK4, EIF2S1, EIF4E, ELAVL1, ELK1, ELOVL5, EMC2, EMP1, ENO1, ENO3, ENPP2, EPAS1, EPHA2, ERN1, ESR1, ETHE1, ETV4, EZH2, FABP4, FADS1, FADS2, FAF1, FANCD2, FAR1, FBLN1, FBXO31, FBXW7, FDFT1, FGF21, FGFR4, FH, FLT3, FNDC3B, FNDC5, FOXO3, FOXO4, FSCN1, FTH1, FTHL17, FTL, FTMT, FTO, FUNDC1, FUNDC2, FURIN, FXN, FXR1, FZD7, G3BP1, G6PD, GABARAPL1, GABARAPL2, GABPB1, GALNT14, GCH1, GCLC, GDF15, GGT1, GJA1, GLRX5, GLS, GLS2, GMFB, GOT1, GPAT4, GPT2, GPX2, GPX4, GPX7, GRIA3, GRN, GRSF1, GSK3B, GSTM1, GSTZ1, H3C1, H3C10, H3C11, H3C12, H3C13, H3C14, H3C15, H3C2, H3C3, H3C4, H3C6, H3C7, H3C8, HAMP, HAVCR1, HBA1, HCAR1, HDDC3, HDLBP, HELLS, HERPUD1, HIC1, HIF1A, HILPDA, HLF, HMGB1, HMGCL, HMGCR, HMOX1, HNF4A, HNRNPD, HNRNPL, HPCAL1, HPX, HRAS, HRH1, HSBP1, HSD17B11, HSF1, HSP90AA1, HSPA5, HSPA8, HSPB1, HUWE1, ICA1, IDH1, IDH2, IDO1, IFNA1, IFNA10, IFNA13, IFNA14, IFNA16, IFNA17, IFNA2, IFNA21, IFNA4, IFNA5, IFNA6, IFNA7, IFNA8, IFNG, IGF2BP3, IL17A, IL1B, IL23A, IL33, IL6, IL9, INTS2, IREB2, IRF3, IRF7, ISCA2, ISCU, ITGB3, JDP2, JUN, JUND, JUP, KAT5, KAT6B, KDM1A, KDM3B, KDM4A, KDM5A, KDM5C, KDM6B, KEAP1, KIF20A, KLF15, KLF2, KLHDC3, KLHL24, KMT2B, KMT2D, KRAS, KRT18, LAMP2, LAMTOR5, LCE2C, LCN2, LGMN, LIFR, LIG3, LIN28A, LONP1, LOX, LPCAT3, LPIN1, LRP8, LRRFIP1, LRRK2, LTBP2, LTF, LURAP1L, LYRM1, MAFG, MAP1LC3A, MAP3K11, MAP3K14, MAP3K5, MAPK1, MAPK14, MAPK3, MAPK8, MAPK9, MAPKAP1, MARCHF5, MARCHF6, MAZ, MCF2L, MCU, MDM2, MDM4, ME1, MEF2C, MEN1, METTL14, METTL16, METTL3, MFN1, MFN2, MGST1, MIB1, MIB2, MICU1, MIOX, MITD1, MITF, MLLT1, MLST8, MMD, MMP13, MPC1, MPO, MS4A15, MT1G, MT3, MTCH1, MTDH, MTF1, MTHFR, MTOR, MTTP, MUC1, MXRA8, MYB, MYC, MYCN, NAT10, NCF2, NCOA3, NCOA4, NDRG1, NEDD4, NEDD4L, NF2, NFE2L1, NFE2L2, NFS1, NGB, NKAP, NLRP3, NNMT, NOD1, NOS2, NOTCH3, NOX1, NOX3, NOX4, NOX5, NPC1, NQO1, NR1D1, NR1D2, NR1H4, NR2F2, NR4A1, NR5A2, NRAS, NSUN5, NT5DC2, NTN1, NTRK2, NUAK2, NUP62, NUPR1, OMA1, OSBPL9, OTUB1, OXSR1, P2RX7, P4HB, PADI4, PANX1, PANX2, PAQR3, PARK7, PARP1, PARP10, PARP11, PARP12, PARP14, PARP15, PARP16, PARP2, PARP3, PARP4, PARP6, PARP8, PARP9, PCBP1, PCBP2, PCDH7, PCDHB14, PCK2, PCSK9, PDGFRA, PDIA2, PDK4, PDSS2, PEBP1, PEDS1, PER1, PER2, PEX10, PEX12, PEX14, PEX2, PEX3, PEX6, PGD, PGRMC1, PHF21A, PHGDH, PHKG2, PIEZO1, PIK3CA, PIM1, PIR, PKM, PLA2G6, PLIN2, PLIN4, PLTP, PML, PNO1, POM121L12, POR, POU2F2, PPARA, PPARD, PPARG, PPP1R13L, PRDX1, PRDX2, PRDX4, PRDX6, PRKAA1, PRKAA2, PRKCA, PRKCB, PRKCG, PROK2, PROM2, PRR5, PSAT1, PSEN1, PSEN2, PSTK, PTEN, PTGS2, PTPMT1, PTPN18, PTPN6, PUM2, PYCR1, QSOX1, RAPGEF3, RARRES2, RB1, RB1CC1, RBM24, RBMS1, RELA, REST, RGS4, RICTOR, RIPK1, RIPK3, RND1, RNF113A, RPL8, RPTOR, RRM1, RRM2, RXRG, S100A8, SAT1, SATB1, SCARA5, SCD, SCP2, SDHA, SDHB, SDHC, SDHD, SEC24B, SELENOI, SELENOP, SELENOS, SENP1, SESN2, SETD1B, SHARPIN, SIAH2, SIRT1, SIRT2, SIRT3, SIRT6, SIRT7, SLC11A2, SLC16A1, SLC1A4, SLC1A5, SLC25A11, SLC25A28, SLC25A37, SLC2A1, SLC2A12, SLC2A14, SLC2A3, SLC2A6, SLC2A8, SLC38A1, SLC39A14, SLC39A7, SLC3A2, SLC40A1, SLC47A1, SLC6A14, SLC7A11, SLC7A5, SMAD7, SMG1, SMG9, SMPD1, SNAI2, SNCA, SND1, SNX4, SNX5, SOCS1, SOCS2, SOX15, SOX2, SP1, SPATA2, SPDYA, SPHK1, SQLE, SQOR, SQSTM1, SRC, SREBF1, SREBF2, SRSF1, SRSF9, SRXN1, SSBP1, STAT3, STAT6, STC1, STEAP3, STING1, STK11, STMN1, SUFU, SUV39H1, TAFAZZIN, TBK1, TBX1, TCF4, TERT, TF, TFAM, TFAP2A, TFAP2C, TFR2, TFRC, TGFB1, TGFB2, TGFBR1, TIGAR, TIMM9, TIMP1, TIPE2, TLR4, TMBIM4, TMEM164, TMEM43, TMSB4X, TMSB4Y, TNF, TNFAIP1, TNFAIP3, TOR2A, TP53, TP63, TRIB2, TRIB3, TRIM21, TRIM26, TRIM46, TRIM59, TRIM7, TRPM2, TRPM7, TRPV1, TSC1, TSC22D3, TSLIG3A, TTPA, TUBE1, TUG1, TULP1, TXN, TXNIP, TXNRD1, TYRO3, UBC, UBIAD1, UFL1, UHRF1, ULK1, ULK2, USF2, USP11, USP14, USP22, USP35, USP7, VAMP2, VCP, VDAC2, VDR, VEGFA, VLDLR, WIPI1, WIPI2, WWTR1, XBP1, YAP1, YTHDC2, YWHAE, YY1AP1, YY2, ZEB1, ZFP36, ZFP69B, ZNF419, ZSCAN25

Column: 13048_2025_1855_MOESM4_ESM.xlsx-MRGs_list_1234-Gene
Genes (1219): AACS, ABCA1, ABCB11, ABCB4, ABCC1, ABCC3, ABCD1, ABHD3, ABHD4, ABHD5, ACAA1, ACAA2, ACACA, ACACB, ACAD10, ACAD11, ACADL, ACADM, ACADS, ACADSB, ACADVL, ACAT1, ACAT2, ACBD4, ACBD5, ACBD6, ACBD7, ACER1, ACER2, ACER3, ACHE, ACLY, ACO1, ACO2, ACOT1, ACOT11, ACOT12, ACOT13, ACOT2, ACOT4, ACOT6, ACOT7, ACOT8, ACOT9, ACOX1, ACOX2, ACOX3, ACOXL, ACP6, ACSBG1, ACSBG2, ACSF2, ACSF3, ACSL1, ACSL3, ACSL4, ACSL5, ACSL6, ACSM3, ACSM6, ACSS1, ACSS3, ADA, ADH1A, ADH1B, ADH1C, ADH4, ADH5, ADH6, ADH7, ADK, ADPRM, ADSL, ADSS1, ADSS2, AFG1L, AGK, AGMO, AGPAT1, AGPAT2, AGPAT3, AGPAT4, AGPAT5, AGPS, AGT, AGXT2, AHCY, AHCYL2, AHR, AHRR, AIFM2, AK1, AK2, AK4, AK5, AK6, AK7, AK8, AK9, AKR1A1, AKR1B1, AKR1B15, AKR1C1, AKR1C2, AKR1C3, AKR1C4, AKR1D1, AKR7A2, AKR7A3, ALAS1, ALB, ALDH18A1, ALDH1A1, ALDH1B1, ALDH1L1, ALDH2, ALDH3A2, ALDH3B1, ALDH3B2, ALDH4A1, ALDH7A1, ALDH9A1, ALG3, ALMS1, ALOX12, ALOX12B, ALOX15, ALOX15B, ALOX5, ALOX5AP, ALOXE3, ALPI, AMACR, AMPD1, AMPD2, AMPD3, AMT, ANGPTL4, ANKEF1, ANKRD1, AOC2, AOC3, AOX1, APOA1, APOA2, APOA5, APRT, ARF1, ARF3, ARG1, ARG2, ARHGAP11A, ARNT, ARNT2, ARSA, ARSB, ARSD, ARSF, ARSG, ARSH, ARSI, ARSJ, ARSK, ARSL, ARV1, ASAH1, ASAH2, ASNS, ASPH, ASS1, ATIC, ATP5F1A, ATP5F1B, ATP5F1C, ATP5F1D, ATP5F1E, ATP5IF1, ATP5MC1, ATP5MC2, ATP5MC3, ATP5ME, ATP5MF, ATP5MG, ATP5PB, ATP5PD, ATP5PF, ATP5PO, AUH, AWAT1, AWAT2, B3GALNT1, B4GALNT1, BAAT, BCAT1, BCHE, BDH1, BDH2, BHMT, BID, BMAL1, BMX, BYSL, CABYR, CAD, CARM1, CAV1, CBR1, CBR4, CBS, CCNB1, CCNC, CD36, CD70, CDA, CDC45, CDIPT, CDK1, CDK19, CDK8, CDS1, CDS2, CEL, CENPF, CEPT1, CERK, CERS1, CERS2, CERS3, CERS4, CERS5, CERS6, CERT1, CGA, CH25H, CHAT, CHCHD2, CHD9, CHDH, CHKA, CHKB, CHPT1, CIAPIN1, CIDEA, CIDEC, CLOCK, CMPK1, COA6, COQ9, COX10, COX11, COX15, COX17, COX4I1, COX4I2, COX5A, COX5B, COX6A1, COX6A2, COX6B1, COX6C, COX7A1, COX7A2, COX7A2L, COX7B, COX7B2, COX7C, COX8A, COX8C, COXFA4, COXFA4L2, COXFA4L3, CPNE1, CPNE3, CPNE6, CPNE7, CPS1, CPT1A, CPT1B, CPT1C, CPT2, CPTP, CRAT, CREBBP, CRLS1, CROT, CS, CSNK1G2, CSNK2A1, CSNK2A2, CSNK2B, CTH, CTPS1, CTPS2, CTSA, CUBN, CYB561, CYB5A, CYB5B, CYBA, CYBB, CYC1, CYCS, CYP11A1, CYP11B1, CYP11B2, CYP17A1, CYP19A1, CYP1A1, CYP1A2, CYP1B1, CYP21A2, CYP24A1, CYP27A1, CYP27B1, CYP2C19, CYP2C8, CYP2C9, CYP2D6, CYP2E1, CYP2J2, CYP2R1, CYP2U1, CYP39A1, CYP3A4, CYP46A1, CYP4A11, CYP4A22, CYP4B1, CYP4F11, CYP4F2, CYP4F22, CYP4F3, CYP4F8, CYP51A1, CYP7A1, CYP7B1, CYP8B1, DBH, DBI, DCK, DCTD, DCTPP1, DDC, DDHD1, DDHD2, DDX21, DECR1, DECR2, DEGS1, DEGS2, DGAT1, DGAT2, DGAT2L6, DGKA, DGKB, DGKD, DGKE, DGKG, DGKH, DGKI, DGKQ, DGKZ, DGUOK, DHCR24, DHCR7, DHDH, DHFR, DHODH, DHRS3, DHRS7B, DLD, DLST, DMAC2L, DMGDH, DNAJC15, DNMT1, DNMT3A, DNMT3B, DNPH1, DONSON, DPEP1, DPEP2, DPEP3, DPYD, DPYS, DTYMK, DUT, E2F1, EBP, ECHS1, ECI1, ECI2, EHHADH, ELOVL1, ELOVL2, ELOVL3, ELOVL4, ELOVL5, ELOVL6, ELOVL7, ENPP6, ENPP7, ENTPD1, ENTPD2, ENTPD3, ENTPD4, ENTPD5, ENTPD6, ENTPD7, ENTPD8, EP300, EPHX2, EPRS1, ESRRA, ESYT1, ESYT2, ESYT3, ETFA, ETFB, ETFDH, ETFRF1, ETNK1, ETNK2, ETNPPL, FA2H, FAAH, FAAH2, FABP1, FABP12, FABP2, FABP3, FABP4, FABP5, FABP6, FABP7, FABP9, FADS1, FADS2, FAH, FAHD1, FAM120B, FAR1, FAR2, FARSB, FASN, FDFT1, FDPS, FDX1, FDX2, FDXR, FH, FHL2, FIG4, FITM1, FITM2, FOLH1, FTCD, G0S2, G6PC2, GAD1, GAD2, GALC, GART, GBA1, GBA2, GC, GCDH, GCLM, GDA, GDE1, GDPD1, GDPD3, GDPD5, GFUS, GGPS1, GGT1, GGT5, GHITM, GK, GK2, GK3, GLA, GLB1, GLB1L, GLDC, GLIPR1, GLRX, GLRX2, GLS, GLTP, GLUD1, GLUL, GLYCTK, GM2A, GMNN, GMPR, GMPR2, GMPS, GNPAT, GOT1, GOT2, GPAM, GPAT2, GPAT3, GPAT4, GPCPD1, GPD1, GPD1L, GPD2, GPS2, GPSM2, GPT2, GPX1, GPX2, GPX4, GRHL1, GSR, GSS, GSTM4, GUK1, HAAO, HACD1, HACD2, HACD3, HACD4, HACL1, HADH, HADHA, HADHB, HAL, HAO2, HDAC2, HDAC3, HDC, HELZ2, HEXA, HEXB, HIBADH, HIBCH, HILPDA, HLCS, HMGCL, HMGCLL1, HMGCR, HMGCS1, HMGCS2, HNMT, HPGD, HPGDS, HPRT1, HSD11B1, HSD11B2, HSD17B1, HSD17B11, HSD17B12, HSD17B13, HSD17B14, HSD17B2, HSD17B3, HSD17B4, HSD17B6, HSD17B7, HSD17B8, HSD3B1, HSD3B2, HSD3B7, HTD2, IARS1, IDH1, IDH2, IDH3A, IDH3B, IDH3G, IDI1, IDI2, IDO1, IER3, IFRD2, ILF3, IMMP2L, IMPDH1, IMPDH2, INPP4A, INPP4B, INPP5D, INPP5E, INPP5F, INPP5J, INPP5K, INPPL1, INSIG1, INSIG2, ISCU, ITPA, JMJD7-PLA2G4B, KCNN4, KDSR, KPNB1, LARS2, LBR, LCAT, LCLAT1, LDHA, LGMN, LHB, LHPP, LIPC, LIPE, LIPF, LIPG, LIPH, LIPI, LOXL2, LPCAT1, LPCAT2, LPCAT3, LPCAT4, LPGAT1, LPIN1, LPIN2, LPIN3, LPL, LRP2, LSS, LTA4H, LTC4S, LYPLA1, LYPLA2, MAOA, MAOB, MAPDA, MAPKAPK2, MARS2, MAS1L, MAT1A, MAT2B, MBOAT1, MBOAT2, MBOAT7, MBTPS1, MBTPS2, MCAT, MCCC1, MCEE, MDC1, MDH1, MDH2, ME1, ME2, ME3, MECR, MED1, MED10, MED11, MED12, MED13, MED13L, MED14, MED15, MED16, MED17, MED18, MED19, MED20, MED21, MED22, MED23, MED24, MED25, MED26, MED27, MED28, MED29, MED30, MED31, MED4, MED6, MED7, MED8, MED9, METAP1, MFSD2A, MGLL, MID1IP1, MIGA1, MIGA2, MLYCD, MMAA, MMUT, MOGAT1, MOGAT2, MOGAT3, MORC2, MPST, MRTO4, MSMO1, MT-ATP6, MT-ATP8, MT-CO1, MT-CO2, MT-CO3, MT-CYB, MT-ND1, MT-ND2, MT-ND3, MT-ND4, MT-ND4L, MT-ND5, MT-ND6, MTF1, MTFMT, MTHFD1, MTHFD1L, MTHFD2, MTHFR, MTHFS, MTM1, MTMR1, MTMR10, MTMR12, MTMR14, MTMR2, MTMR3, MTMR4, MTMR6, MTMR7, MTMR8, MTMR9, MTR, MTRR, MVD, MVK, MYBBP1A, NCAPD2, NCF1, NCF2, NCOA1, NCOA2, NCOA3, NCOA6, NCOR1, NCOR2, NDUFA1, NDUFA10, NDUFA11, NDUFA12, NDUFA13, NDUFA2, NDUFA3, NDUFA5, NDUFA6, NDUFA7, NDUFA8, NDUFA9, NDUFAB1, NDUFAF1, NDUFAF2, NDUFB1, NDUFB10, NDUFB11, NDUFB2, NDUFB3, NDUFB4, NDUFB5, NDUFB6, NDUFB7, NDUFB8, NDUFB9, NDUFC1, NDUFC2, NDUFC2-KCTD14, NDUFS1, NDUFS2, NDUFS3, NDUFS4, NDUFS5, NDUFS6, NDUFS7, NDUFS8, NDUFV1, NDUFV2, NDUFV3, NEU1, NEU2, NEU3, NEU4, NFYA, NFYB, NFYC, NME1, NME2, NME3, NME4, NNT, NOX4, NPAS2, NQO2, NR1D1, NR1H2, NR1H3, NR1H4, NRF1, NSDHL, NT5C, NT5C1A, NT5C1B, NT5C2, NT5C3A, NT5E, NT5M, NUDT1, NUDT13, NUDT15, NUDT16, NUDT18, NUDT19, NUDT5, NUDT7, NUDT9, NUP155, NUP205, NUP50, NUP88, OAT, OAZ1, OCRL, ODC1, OGDH, OLAH, ORC1, ORMDL1, ORMDL2, ORMDL3, OSBP, OSBPL10, OSBPL1A, OSBPL2, OSBPL3, OSBPL5, OSBPL6, OSBPL7, OSBPL8, OSBPL9, OTC, OXCT1, OXCT2, P4HA2, PADI3, PAICS, PARK7, PC, PCCA, PCCB, PCK1, PCTP, PCYT1A, PCYT1B, PCYT2, PDHA1, PDHX, PDK4, PECR, PEMT, PEX11A, PFAS, PGS1, PHGDH, PHOSPHO1, PHYH, PI4K2A, PI4K2B, PI4KA, PI4KB, PIAS4, PIK3C2A, PIK3C2B, PIK3C2G, PIK3C3, PIK3CA, PIK3CB, PIK3CD, PIK3CG, PIK3R1, PIK3R2, PIK3R3, PIK3R4, PIK3R5, PIK3R6, PIKFYVE, PINK1, PIP4K2A, PIP4K2B, PIP4K2C, PIP4P1, PIP5K1A, PIP5K1B, PIP5K1C, PISD, PITPNB, PITPNM1, PITPNM2, PITPNM3, PKM, PLA1A, PLA2G10, PLA2G12A, PLA2G12B, PLA2G15, PLA2G1B, PLA2G2A, PLA2G2C, PLA2G2D, PLA2G2E, PLA2G2F, PLA2G3, PLA2G4A, PLA2G4B, PLA2G4C, PLA2G4D, PLA2G4E, PLA2G4F, PLA2G5, PLA2G6, PLA2R1, PLAAT1, PLAAT2, PLAAT3, PLAAT4, PLAAT5, PLB1, PLBD1, PLD1, PLD2, PLD3, PLD4, PLD6, PLEKHA1, PLEKHA2, PLEKHA3, PLEKHA4, PLEKHA5, PLEKHA6, PLEKHA8, PLGRKT, PLIN1, PLIN2, PLIN3, PLK4, PLPP1, PLPP2, PLPP3, PLPP6, PMVK, PNLIP, PNLIPRP1, PNLIPRP2, PNMT, PNP, PNPLA2, PNPLA3, PNPLA4, PNPLA5, PNPLA6, PNPLA7, PNPLA8, POLA1, POLB, POLD1, POLG, POLG2, POMC, PON1, PON2, PON3, PPARA, PPARD, PPARG, PPARGC1A, PPARGC1B, PPAT, PPM1L, PPP1CA, PPP1CB, PPP1CC, PPT1, PPT2, PRKAA2, PRKAB2, PRKACA, PRKACB, PRKACG, PRKAG2, PRKD1, PRKD2, PRKD3, PRPF38A, PRPS1, PRPS2, PRXL2B, PSAP, PTDSS1, PTDSS2, PTEN, PTGDS, PTGES, PTGES2, PTGES3, PTGIS, PTGR1, PTGR2, PTGS1, PTGS2, PTPMT1, PTPN13, PUDP, PYCR1, QDPR, RAB14, RAB4A, RAB5A, RAB6B, RAN, RARS1, RDH16, RGL1, RORA, RRM1, RRM2, RRM2B, RUFY1, RXRA, RXRB, SAC3D1, SACM1L, SAMD8, SAMHD1, SAR1B, SAT1, SAXO6, SBF1, SBF2, SC5D, SCAP, SCD, SCD5, SCO1, SCO2, SCP2, SDHA, SDHAF2, SDHB, SDHC, SDHD, SDS, SEC23A, SEC24A, SEC24B, SEC24C, SEC24D, SELENOI, SEMA4B, SERPINA6, SGMS1, SGMS2, SGPL1, SGPP1, SGPP2, SHMT1, SHMT2, SIN3A, SIN3B, SLC10A1, SLC10A2, SLC22A5, SLC25A1, SLC25A12, SLC25A13, SLC25A14, SLC25A17, SLC25A18, SLC25A20, SLC25A22, SLC25A27, SLC25A37, SLC25A4, SLC25A5, SLC25A6, SLC27A1, SLC27A2, SLC27A3, SLC27A5, SLC30A10, SLC44A1, SLC44A2, SLC44A3, SLC44A4, SLC44A5, SLCO1A2, SLCO1B1, SLCO1B3, SMARCD3, SMPD1, SMPD2, SMPD3, SMPD4, SMS, SNCA, SNRPA, SP1, SPEF2, SPHK1, SPHK2, SPNS2, SPTLC1, SPTLC2, SPTLC3, SPTSSA, SPTSSB, SQLE, SRD5A1, SRD5A2, SRD5A3, SREBF1, SREBF2, SRM, SRPK1, STAR, STARD10, STARD3, STARD3NL, STARD4, STARD5, STARD6, STARD7, STEAP4, STS, SUCLA2, SUCLG1, SUCLG2, SULT2A1, SUMF1, SUMF2, SUMO2, SURF1, SYNJ1, SYNJ2, TAT, TBL1X, TBL1XR1, TBXAS1, TCN2, TDO2, TECR, TECRL, TGS1, TH, THEM4, THEM5, THRAP3, THRSP, TIAM2, TIPE1, TIPE2, TIPE3, TK1, TK2, TKFC, TM7SF2, TMEM86B, TNFAIP8, TNFRSF21, TPH1, TPO, TPTE, TPTE2, TRIB3, TSPO, TSPOAP1, TXN, TXNRD1, TYMP, TYMS, UBE2I, UCK1, UCK2, UCKL1, UCP1, UCP2, UCP3, UGCG, UGT1A9, UGT8, UMPS, UPB1, UPP1, UPP2, UQCC3, UQCR10, UQCR11, UQCRB, UQCRC1, UQCRC2, UQCRFS1, UQCRH, UQCRHL, UQCRQ, UTP18, VAC14, VAPA, VAPB, VARS1, VDR, WARS1, WDR93, XDH, ZBTB5, ZIC2, ZNF490, ZNF706

Column: 13048_2025_1855_MOESM6_ESM.xlsx-03_train_diffSig-Unnamed_0; 13048_2025_1855_MOESM7_ESM.xlsx-deg_fpkm-Unnamed_0
Genes (124): ACTL8, ADH1C, AHSP, ALAS2, ANGPTL5, ANO3, ANXA10, ASPA, ASPN, ATP6V1B1, BCHE, BTNL8, C4BPB, C8orf48, CCM2L, CNTNAP5, CORO7-PAM16, CYP17A1, CYTL1, DCSTAMP, DDC, EBF2, EFCC1, EGFL6, ENPEP, ENPP6, EVPL, FAAH2, FAM162B, FBXO2, FGFBP1, FMO2, FRMPD4, GALNT8, GBP5, GPR141, H1-8, H3C8, HBA1, HBA2, HBB, HMGCS2, HSD17B6, HSD3B1, IL13RA2, IL20, IL24, INKA1, INSL3, ITLN1, KHDC3L, KIR2DL1, KLHDC9, KLK10, KPNA7, KRT16, KRT5, KRT6A, KRT6C, LGI4, LRRC26, LRRC4B, LRRN4, LTA, LYPD1, MAB21L2, MAL2, MSLN, MUC16, MYL4, MYRFL, MZB1, NCR1, NLRP13, NLRP4, NUGGC, OOEP, OOSP2, OR2C3, PCDHA12, PCDHA4, PCSK2, PDE10A, PENK, PKHD1L1, PLA2G4B, POU5F1B, PRKCG, PROK1, PRR23E, PTGES3L-AARSD1, PTPRCAP, RAB25, REG3A, SCARA5, SCT, SEZ6, SFN, SLC14A1, SLC24A5, SLC4A1, SPMIP3, SPRR2D, ST6GALNAC1, STMN4, SV2C, TAF1L, TCIM, TM4SF20, TNFSF14, TP53TG3E, TRIM72, TSPAN8, TTLL9, TUBB8, TUBB8B, TULP2, UPK1A, UTS2, WEE2, WFIKKN2, WNT7B, ZBBX, ZP2

Column: 13048_2025_1855_MOESM8_ESM.xlsx-06_DEGeneSet-Unnamed_0
Genes (153): ABHD14A-ACY1, ABTB3, ADAM22, ADGRG3, AIM2, AKAP12, AKAP5, AKR1C3, ALAS2, AMH, ASPN, ATOH8, BCHE, BRINP2, BRINP3, BUB1B, C1QTNF7, C4BPB, CA9, CABP4, CADPS, CASR, CBR3, CD3G, CD96, CDH19, CENPA, CFAP45, CHST1, CHST9, CLCNKA, CLEC3B, CNTN6, COL13A1, COL4A3, COL4A4, CPZ, CRHBP, CYP17A1, CYP4F3, DAPK2, DCDC2, DCST2, DENND2A, DGAT2, DISP2, DNER, DUOXA2, EFCC1, EMILIN3, EPB42, FCGR3B, FGF1, FGFR3, FSHR, GAD1, GALNT13, GALNT16, GATA2, GBP5, GLI1, GPC3, GPRC5D, GREM1, GREM2, GSTA2, HIF3A, HOPX, HR, HS3ST5, IL18RAP, IL1R2, IRAG2, KCNJ15, KIF2C, KLHDC8A, KRT23, L1CAM, LARGE2, LGALS12, LRG1, LRRC17, LRRN1, LRRN2, LSMEM2, MATN2, MCHR1, MEGF10, MGAM, MME, MMP10, MMP25, MRO, MT1A, MT3, MUC17, MYH11, MYOCD, MYOM2, NKAIN1, NPAP1, NTN1, PCDHA4, PCDHAC1, PCSK9, PLA2G4B, PLAAT5, PLAC9, PLAT, PLCH2, PLXDC1, PNPLA3, PRKCG, PRR15, PTGDS, PTGER3, PTGES3L-AARSD1, PTPRCAP, REM2, RGPD1, RGPD2, RHCG, RTP4, RUBCNL, S100B, SCARA5, SCN3A, SEMA3G, SFRP2, SHISA3, SLC6A13, SPC24, STATH, TAFA3, TFCP2L1, TGM1, TLL2, TLR10, TMEM215, TMEM35A, TNFRSF13C, TREML2, TXLNB, UBE2C, UPB1, VIT, VNN2, VWC2, VWDE, WFDC1, WNT11, WNT9B, ZG16B

Column: 13048_2025_1855_MOESM11_ESM.xlsx-lasso_gene_coefficients-symbol
Genes (7): ALAS2, ASPN, BCHE, PCDHA4, PLA2G4B, PRKCG, PTPRCAP
